Gene lists read by software from the paper's tables and supplementary files (Rummagene). Names were converted to human gene symbols, whatever the organism studied; row order is not kept.

Genes (5): CASP3, CDK1, MMP2, MMP9, VIM
Column: JCMM-26-789-s001.docx-0-Unnamed_0
Caption: were analysed using 2‐ΔΔCT method. All primer sequences are listed in detail in Table **S1**  Supplementary Material  Click here for additional data file

Paper: PMC8817144
